Paper: PMC6363174
Source: Rummagene, which extracts columns of genes from supplementary tables. Genes are given as human symbols even where the study used another organism, and not in the table's order.

Column: pone.0211581.s005.xlsx-Sheet1-AARSD1
Caption: Analysis (IPA), 392 genes were experimentally validated as the targets of these 16 miRNAs (**S5 Table**)  The predicted targets of the most abundant miRNAs in all the 4 healthy subjects.(XLSX)  Click here for additional data file
Genes (382): TCL1A, UBE4A, IFIT5, DOCK5, RAB30, NOTCH2, IGF2BP3, PELI1, FADS2, SLC25A1, SYPL1, ACP1, HDHD2, TRIM71, RFT1, WNT3A, PHKB, FGFR1, EPHA2, GTF2H1, GYS1, TAF9B, MAP2K4, PLK1, BCL2L1, SQSTM1, FASLG, TYMS, ZNF559, FBXO33, HMOX1, RAD51C, BMP2K, JAG1, BCL2, KRAS, TRMT1, CA12, TCF21, CDKAL1, ANAPC16, FGF2, AKTIP, CDC14B, CHORDC1, PTGS2, DTD1, BMI1, DUSP12, VPS39, NXN, PRRG4, UGT8, ACTR1A, HMGA1, CCNE2, RAB21, TPM1, PIK3R1, CCND1, POLR2C, CDK6, TLR3, VPS45, MAP2K1, MIF, BCL7A, DNAJB4, TTC9C, LDAH, UCP2, HRAS, RBM19, PURA, CADM1, PGRMC1, MYC, IFRD1, PPARA, PNP, MTRR, PEDS1-UBE2V1, GOLGA5, RPP38, BSG, DRD3, LYSET, RARS1, GLCCI1, SERPINB5, MTNAP1, CSHL1, KIF23, PSAT1, ATP6V1F, SOD3, NF1, CDKN1B, OSGEPL1, UBE2S, HERC6, DAD1, CDIPT, NFIB, DEMA1, HPF1, LRRFIP1, SNAP23, ITGA5, KRT19, KLK10, LAMC1, CSDE1, HYOU1, AURKB, ATF6, CASP3, RRP8, FNDC3A, ADGRG1, CDK5RAP1, SLC1A4, FGF7, ADSS2, CALCOCO2, CDC25A, MAP2, MAX, ATP6V0A1, PTEN, RECK, CCNE1, SLC7A1, MRPL20, RHOT1, CARHSP1, UGP2, RDH10, DHX57, MED28, SPCS3, ACTA2, TAGLN, TPM2, IL6R, NIPAL2, SLC16A3, CDKN1A, DUSP23, PXDN, PHF6, PPIF, SOX5, DIPK1A, MAPK3, F2, OMA1, AICDA, ACP2, IKZF1, CRP, TGFBR2, RP2, GRIA2, PPP1R7, CDC14A, HOXD10, BTG2, NFIA, LYPLA2, IPO4, PRRC2A, PANX1, PAFAH1B2, RTN4, MTAP, TLR4, SLC12A2, SLC38A5, PLAG1, GALNT7, MRPS33, MRM1, LUZP1, HOXA1, TGFBR1, OSBPL8, CCNF, EGFR, LAMTOR5, GAK, ABCF2, VEGFA, GOLPH3L, SLC25A32, PABIR3, NAA15, TRA, VSNL1, DSP, CAPRIN1, WNT1, LAMTOR3, IGF2R, TUSC2, CHEK1, RAB9B, PHLDB2, BCL2L2, SLC38A1, BMPR2, KPNA3, KCNN4, CCND3, NLK, KCNJ16, GATA6, JUN, GTPBP3, PISD, SLC35B3, FNDC3B, RNASEL, SLC35A1, SRPRB, RHOG, SKAP2, TIA1, EIF3J, WIPF1, VIM, CLDN12, ANLN, CFL2, MSH2, SPI1, GPAM, TPM3, ZYX, CREBL2, MCL1, RABGAP1L, ABCB1, SOCS5, RFFL, ABHD10, TPI1, TOMM34, OTULINL, SLC12A1, E2F3, POLD2, GRPEL2, RHOB, EIF4E, YIF1B, SMAD1, SEC24A, EIF4G2, ENPP6, SPRY2, CDX2, TNF, E2F1, GFPT1, CEMIP2, MTPN, NT5DC1, HYAL3, NF2, HARS1, CDKN1C, TRMT13, IGF2BP2, TMEM109, NRAS, SIGMAR1, FAM3C, MYB, MRPS24, ZNF622, MLLT1, RTCA, HSP90B1, COL1A2, SHOC2, NOTCH4, RB1, TNFSF9, PDCD4, MYLIP, THBS1, SESN1, CHMP2A, LIN28A, PWWP2A, ASXL2, MAPRE1, WT1, HACE1, C1orf56, ITGB3, BDNF, DMTF1, CSNK1D, RIDA, DICER1, BCL2L11, TIMP3, GFM1, TMEM43, UHRF1, COMMD9, CRHBP, CIAO2A, SLC16A10, PDCD6IP, ARHGDIA, BAK1, ARL2, APAF1, PMS1, PCGF1, CAPG, ANAPC1, TXN2, GEMIN7, SMC1A, CPAP, NPR3, HOXA11, FBXW7, PRIMPOL, SNX15, KLF4, SMOX, ATG9A, ESR1, PNN, AKAP8, BMP7, GNL3L, GSTM4, ECHDC1, SLC25A22, VTI1B, MARCKS, NEDD4, SERPINE2, IGF2BP1, NAPG, PRDM1, SEPTIN3, FANCD2, UTP15, USF2, HSDL2, SRPRA, FAS, UGDH, AGO4, PRIM1, TPPP3, MARS2, HIPK3, PPP2R5C, ITGA2, SPRYD4, IL6, SPTLC1, CD69, COIL, EZH2, CEP63, CARD8, SLC25A24, SCYL1, ZEB2, CACNA2D1, ATAD3B, WEE1, SLC25A13

Column: pone.0211581.s002.xlsx-Sheet1-TOB1
Caption: genes are potential targets of miR-486-5p, as predicted by miRanda, miRDB, miRwalk, and TargetScan (**S2 Table**)  The predicted targets of miR-486-5p.(XLSX)  Click here for additional data file
Genes (105): CPAP, PTPN12, CCDC91, ARHGAP5, RBM7, ARID4B, WSCD1, PGRMC1, FGF7, SP5, HCN1, DHFR2, PIM1, ADAMTS19, NALCN, LMTK2, SLC41A1, FOXO1, CD47, PTEN, CAPN7, GNRHR, ZC3HAV1, TEK, CNGA3, TM4SF20, TRIM36, SLC10A7, NUDCD1, MATN2, OTOF, PLA1A, PDE4A, FCHO2, FAXC, KLHL32, MRPL2, UBXN10, NEUROD6, SMAD2, CNTN4, TRNT1, NCOA6, COPS7B, VTI1A, BTBD3, ZNF208, CTBP2, LIMD1, GPR78, CSPG5, NCKAP5, IGF1, ABHD17B, DOCK3, BCAS2, MRPL47, GRIA4, ABTB3, UBE2E1, C1orf21, EPHA3, NSL1, C2CD2, ANK1, SPAG17, CIT, CREBL2, MIER3, MKLN1, EHHADH, PIK3R1, DCAF10, WSB1, ZNF418, THAP2, PDGFC, PDZRN3, UVSSA, SPTA1, FOXP1, NLRP1, CYP27C1, PPM1B, PRELID3A, NUDT11, ELAVL2, SLC7A2, H3-3B, TMEM186, DCC, EXOC8, PLAGL2, MXI1, ST6GALNAC6, PRRC2C, GAB3, BTAF1, RBM12B, PRR3, SNRPD1, ID4, SERPINE1, COL6A6, MARK1
